Gene lists read by software from the paper's tables and supplementary files (Rummagene). Names were converted to human gene symbols, whatever the organism studied; row order is not kept.

Genes (10): AK9, C10orf120, C7orf57, GBA3, KCNJ12, MUC16, PABPC1, SHOC1, SPMIP4, SQSTM1
Column: children-10-00902.nxml--Gene
Caption: of candidate variants inferred from all samples was checked for validation using Sequenom array/plex (**Table 3**)  Variant validation through sequenom mass array plexMUC16C7orf57GBA3SQSTM1C10orf120PABPC1C7orf31AK9KCNJ12SHOC1

Paper: PMC10217150
